Paper: PMC11228182
Gene lists read by software from the paper's tables and supplementary files (Rummagene). Names were converted to human gene symbols, whatever the organism studied; row order is not kept.

Column: fvets-11-1382239.nxml-Table_1-Human_gene
Genes (5): NFKB1, NFKB2, REL, RELA, RELB
